Paper: PMC10014110 (part 1 of 2)
Gene lists read by software from the paper's tables and supplementary files (Rummagene). Names were converted to human gene symbols, whatever the organism studied; row order is not kept.

Column: jci-133-164919-s063.xlsx-A_hTH_DEGs-Supplementary_Table_2A_nCounter_Neuroinflammation_and_Neuropathology_panels_DEGs_analysis_-_hTH_FTLD-GRN_patients_vs_controls_related_to_Figure_1; jci-133-164919-s063.xlsx-B_hFCX_DEGs-Supplementary_Table_2B_nCounter_Neuroinflammation_and_Neuropathology_panels_DEGs_analysis_-_hFCX_FTLD-GRN_patients_vs_controls_related_to_Figure_1
Genes (1313): SYNJ1 MMP14 FSCN1 SLC1A2 STAT1 EGR1 LY9 TXNRD1 PRKAR2A TAF4B TNFRSF12A MAPK3 RELA GNPTAB TET1 HRK GTF2A1 ATR CADPS IRF4 IL4R GSS PARK7 TREM1 TNFRSF1B GAD1 CREBBP GPR183 CD33 FCER1G RELB PHF19 TAF6L PNOC PILRA EFNA1 CHEK2 MDM2 LAMA2 GTF2IRD1 SLC10A6 CDK5R1 LAMB2 CLU CTSW RPL28 SETD2 MAPKAPK2 NOSTRIN DAB2 CH25H COL6A3 POLE JUN CHL1 RAB7A MAP3K1 CACNA1B SHH MAPK1 SEC23A LDLRAD3 TSPAN18 SLCO2B1 FGL2 IRF2 IFNAR1 LTA PFN1 RAD9A BLM ADRB2 CYBB BLK ITGAM OSGIN1 HILPDA DLG1 IRAK1 AMIGO1 JAG1 CD209 CSK APP GNAO1 RET KLRB1 PRKN RDX HUS1 GRIA1 POLR2K BTK PQBP1 INHBB CHRNB2 PIK3CD STX18 CCS IPCEF1 CAMK2G GRN FOS ADORA2A PHF21A TRIM37 DLL4 COX5B FCAR KDM5B ZNF24 PDPN EPHA4 PLEKHO2 C1QA ATP6V0E1 NLGN2 ATRN RPL9 RAB6B NEO1 VAV1 LPAR1 CD84 TRPM4 ITGA6 PTMS CTSS CX3CR1 CEACAM3 GTF2H1 SETDB1 ADORA1 SALL1 STAT3 DNMT3A MYRF IQSEC1 KDM1A GRM5 PLA2G4B DNA2 PTPRR PTGER4 LCN2 TRPM2 BAG3 GALC TOP2A GABRB3 PRKAR1A DDIT3 CSF1 BRAF AK1 MAFF COTL1 ITPR2 RAB3A RYR3 RAG1 HGF MMRN2 CYCS TBPL1 ATP6V1G2 CNN2 NR4A2 DOCK1 PCSK2 MVP BCAS1 GRIN2A BCL2A1 SYT13 KDM4C ATG7 EHMT2 TP53 MOG CCND1 OLFM3 XK CD300LF FBLN5 KCNA1 BIRC2 ASB2 EPHA5 GABRR3 MCM5 ENTPD4 CASP3 ACIN1 MTOR TMEM100 RIMS1 SCAMP2 AP1S1 CAMK2D AVP PRKACA PRKCE ACHE STING1 TPD52 TLR4 FGF12 FAS PRKCSH KEL TNFRSF4 GBA1 EPHA3 MDC1 AMPH MAPK10 FOXP3 NOTCH1 IRF1 BIRC5 PPFIA4 ST8SIA6 S1PR5 CRYBA4 RPL36AL PTGS2 UBE3A SLC12A5 COMT FCRLB CRTC2 CKS1B GAL3ST1 SORCS3 CD4 B3GNT5 GRIA4 CASP2 TGM1 NPY PMP22 GLS SLC17A7 CXCL16 IRF8 CLCF1 DAPK1 TMEM37 NPTX1 MAVS CRIP1 HIRA SLAMF9 EPCAM GTF2B MS4A2 SMARCD1 BCHE IL6R CHN2 BOK LILRB4 RB1CC1 TCERG1 IL10 TNFRSF25 CCL4 KDM4B CAST HOMER1 APAF1 NFKBIB IGF2R AGT HTR5A NFKB2 ATP8A2 UBE2N KDM3B TNFRSF11B GPR37 ATF4 NLRP3 INPP4A CPLX1 CD74 CERS6 PCNA ABAT FUS BECN1 PRPF3 DES TRIM47 S1PR4 KMT2A PPP3CA EFR3A LACC1 CCR5 CD14 NINJ2 CHMP2B FN1 PTEN SCN1A SLC4A10 FEN1 STAMBPL1 RAD50 PSMB8 ST3GAL6 SLC1A1 SLC17A6 CTSF MSR1 TF RSAD2 PSEN1 RAD17 SMYD1 GNB5 CNTNAP1 POLR2L BID CHD4 NAPSA ATP2B3 KDM5A NRGN CHST8 HDAC6 GRIN3B MS4A4A SLC32A1 NELFA ARC COA5 CD24 STMN1 GPRASP1 ATP6V0D1 KLK6 PLA2G4C ITGAX CASP8 BCAS2 AP3M2 SMARCA5 TCL1A BAX CRH GRIA3 EGFL7 POLR2H TLR2 STAB1 CCL5 ERBB3 ITGA5 TOR1A SIRT1 PRKAA2 HYCC1 CD36 LRRC3 TNFSF4 GAA CPA3 PIK3R1 TNFSF10 DRD2 MEF2C CD34 GRIA2 TNFRSF10A CCNH MMP2 CR1 LAG3 MECP2 SYT1 C1QC SUV39H2 RALA HAP1 RPL29 MS4A1 AMBRA1 NOVA1 ULK1 F3 CALM1 BCL2L1 ITGAL PTPN6 CLIC4 NTRK1 PRKCG CUL1 ARID1A RING1 FASLG SRSF4 FKBP5 CDKN1C DOCK2 KCNB1 TRAF6 BRD2 HLA-DRA MYORG NOTCH4 KIT PIK3CB CCL3 ATM SPINT1 KAT2A GNGT1 FDXR OPA1 TRADD ENPP6 SELL SETD1B PGK1 CXCR4 SPI1 GRAP TBR1 TYROBP GATA2 TFG UNG CDC7 LDHA MMP9 SNAP91 SMN1 CACNB4 TNFRSF17 KIF2C CD19 AP2A2 ETS2 PLD1 VPS4A PTPRN2 NMNAT2 NF1 TRPA1 BRCA1 GNA15 PIK3CG NCR1 PRKACB KMT2C MCM6 PPP2R5E GZMA NWD1 SRXN1 GLRB ATP13A2 GDPD2 STX1A DDX23 PPP2R5C CDC25A MAPK14 DLD GPR62 PLA2G4E EOMES DNM2 KDM3A IL36R RYR1 S100A12 OGG1 PLEKHM1 PLP1 MAPK8 NCOR1 IFNAR2 CIDEA CDC27 CYP7B1 NPL LRP1 CHEK1 RNF8 EP300 MTA1 NFKB1 PPT1 EIF2S1 FXN ICAM1 OPTN H1-3 PIK3CA RBFOX3 NEFH RIGI PLCB3 KDM4A COL4A2 LFNG PINK1 TMC7 EPHA2 ATP6V1E1 B4GALT6 LIF PECAM1 TIMP1 GADD45A NKG7 HMGB1 CTSE GRIK2 ENG DCX GRIN2B FANCC FGF14 BBC3 NOD1 NRG1 SP100 BCL2L11 TMEM144 AIF1 CACNA1F RAD51C NPTN IGF1 IGSF10 ATF6 RAD23B IGF1R KDM2A TUBB4A PRNP MPEG1 HSD11B1 LTBR SERPING1 MUTYH LGMN TIMELESS FANCD2 JAM2 ADCYAP1 KCNK13 GABRG2 ATG14 LAIR1 FCGR2B KATNA1 ARRB2 DLAT CX3CL1 IRF7 MBD2 PTPRC CALR MFN2 RAD51B SUZ12 CUL3 SLC6A1 TENM2 IFITM2 SLAMF8 GNG2 SNRPA MCM2 CNTN4 SF3B2 MAP2K2 MERTK CASP9 SLU7 TXNL1 FGD2 SLC1A3 TOPBP1 GSTM1 TP73 SGPL1 S100A10 MPG DLGAP1 CHRM5 C3 GABRA4 MNAT1 ITGA7 ALDH1L1 OXR1 MAP2K4 TGFBR1 RTN4 APEX1 SHANK2 CAB39 SIGLEC1 BAK1 GABRB2 DNAJA2 PLA2G2A VPS4B PPARGC1A TNFRSF10B RYR2 IL1RN SLC18A3 EGF HPRT1 LRG1 BLNK TRIM28 CHUK CP CASP4 PRDX1 MAPK9 RGL1 SLC11A1 XCL1 DLG4 PLA2G2E CD244 TRAF3 IRF6 HDAC7 SOX4 CACNA1S RPS3 RRM2 CFLAR PDE1B EPG5 CD70 LRRK2 C5AR1 DDC NFE2L2 PRKCQ SYT7 TARBP2 TCIRG1 DAGLA FA2H TGFB1 CSPG4 ABCC3 NOL3 ZNF367 BOLA2 FLT1 CA2 CXCL9 CD69 ZBP1 PEX14 IRF3 INS CACNA1D TMEM278 CACNA1A GNLY ANG NES CASS4 HMOX1 CASP7 PLS1 KDM4D MAPT IL13RA1 GNAI3 ABL1 SOD2 LTB SLC18A2 C1QB PRPF31 UCHL1 PAH TNFRSF10D SIRT2 BAG4 NGFR CD3D NQO1 GFAP PARP2 ADCY5 ATP7A MAP2K1 UBE2K F2 LMNA CSF1R DNM1L NOS3 DNAH1 LIG1 FLT4 CNTNAP2 TIE1 PTX3 SQSTM1 TMEM64 UGCG IL3RA TGFBR2 BAD NTHL1 PRKCA LDHC HELLS PARP1 CLN8 EMCN TAF10 EFNB3 HDAC4 NKX6-2 ATP6V0E2 DLX2 EXO1 GGA1 CPT1B OLIG2 RAC1 IFI30 MEAF6 DUSP7 MAPK12 SPP1 EPHA7 BCL2L2 ACVRL1 BRD3 FADD SOX10 IKBKB HCAR2 AKT1 GTF2H3 SLC2A5 GRIN2D IL15RA FANCG OAS1 STEAP4 PTDSS2 MAGEE1 DNMT1 TPM1 KDM2B S100B GNAI2 CALB2 ATP6V1H IL10RB OSMR XRCC6 CLEC7A SETD1A NRXN1 RAB2A LST1 CCL2 TMCC3 PVALB NCOR2 SRGN CD8A ATP6V0C NTS IGSF6 ENTPD2 UNC13A NUCLEOLIN HDAC2 CADM3 FCRLA NLGN4X TARDBP AKT3 CSF3R PLA2G4D GABRP HSPA6 HSPB1 DNMT3B SETD7 WDR5 FGF2 RAPGEF3 CLDN15 ANAPC15 MR1 KDM6A BNIP3L CAMK4 PSMB9 GRM1 SMPD4 PLXNB3 NFKBIE NCAPH RPS10 RAF1 CXXC1 SERPINB6 ASH2L CHRNA7 CTNNB1 NFKBIA ITGB5 PDE4D IRAK4 GRIN1 CCR2 FABP5 RAN CIDEB NOS2 USP21 TMEM204 MAG IFITM3 GGT1 PLAAT3 EMP2 PMS2 XBP1 CDS1 TRPV1 PILRB ISLR2 OPALIN SNCA SLC9A6 BDNF C3AR1 SYP DICER1 CACNA1C MOBP C6 SIN3A POLR1F GPR4 CYP4X1 EIF1 BIK CST7 STX2 EPHA6 CASP1 GCLC C4A RIPK1 BNIP3 PTDSS1 GRM2 NAGLU PLLP NEGR1 GSTP1 SYN2 CDK5RAP3 CABLES1 LINGO1 NPC2 PKN1 WAS TBX21 HDAC1 PIK3R5 INSR MPZ PRKDC NOS1 ICAM2 CLN3 FGF13 RAC2 NELL2 ABCC8 CCK P2RY12 CNKSR2 SPAST UBQLN1 RPS2 H2AX GNAQ GPR34 CLDN5 AGO4 BACE1 SF3B4 LSR SCN2A DGKE HPGDS TNF CD109 MGMT CD68 EEF2K TNFSF8 VIM CD9 SLFN11 ATXN7 PAK1 EFNA5 CD86 IRAK3 EPO CASP6 SF3A2 PACC1 PROS1 ERG HRAS BIRC3 GSR IKBKE HCN1 GABRR1 ARHGAP44 TH RPA1 IL21R RRAS PNKD CYTIP MMP19 NPC1 APOE UGT8 VAMP7 RALB PDGFRB C5 PLXDC2 GUSB MAFB PRF1 CACNB2 AKT2 NME5 ARHGEF10 CYP27A1 TGM2 SUCLA2 INPP5F CTNS MBD3 VEGFA TRAF2 IFIH1 DLG3 GJA1 FCGR1A MAP1LC3A SERPINA3 PLCB4 PPP3R1 ACTN1 NEFL CGAS PYCARD EGR2 PLCG2 SH2D1A STX1B MAP2 GDNF KCND1 PHF2 IL6 IDH1 CDK5 SYT4 MRE11 CALB1 SLC6A4 KEAP1 MMP12 INA CDK20 RAD51 NPNT TM4SF1 DGKB KRAS TFAM TAF9 WFS1 GFPT1 ITGAV NRP2 TAF4 LCLAT1 CNP LRRC4 MYD88 SUV39H1 MAN2B1 BRMS1L DLX1 IL1R2 IL1B CD3E E2F1 CUL2 VCP GUCY1B1 NCF1 FYN AXL CERS1 ATG3 FRMPD4 HEXB RIPK2 ARHGAP24 HIF1A DDB2 HLA-E CXCL10 GABRA1 MMP16 U2AF2 CD6 SPIB EHMT1 KLRK1 SLA LRRC25 TMEM119 ADAM10 SP1 LSM2 SLC8A1 PRKACG TREM2 NBN PLA2G2F NTNG1 EED MARCO KLRD1 DST CERS4 NLGN1 IL2RG PPP2CA KDM5D MAL PLA2G4A BCL2 SORL1 MYCT1 CXCL12 GRIN2C IL3 PADI2 KCNJ10 SNCB MYC MTHFR CCNG2 ADRA2A SLC6A3 IL1A RIT2 MSH2 TNR PLCB1 TP53BP2 LPO CREB1 SOCS3 CD47 TBP SNCAIP SOD1 OLFML3 CERS2 TGFA FCGR3A SH3TC2 JAM3 PSEN2 HPS4 AMIGO2 NMB PIK3R2 TRAT1 DRD1 AKT1S1 TUBB3 CNTF CLSTN1 TPSB2 ANXA1 ERLEC1 EGFR PLEKHB1 P2RX7 ATXN3 GJB1 CXCL11 PLCL2 EZH2 L1CAM BIN1 KIR3DL1 TLR7 SIRT7 IKBKG DRD4 RTN4RL1 NGF PTTG1 GRM8 ASPH SESN2 ATG9A AP4S1 ERCC2 POLR2J HNRNPM CD83 LTC4S SOX9 RPS9 PDPK1 ATXN2 SPHK1 ITPR3 DOT1L FMR1 PLA2G4F CD44 JARID2 BARD1 LAMP1 LMNB1 DBH SMARCA4 VIP ACAA1 AQP4 AP3S1 ESAM SLC44A1 GNAI1 GSK3B CDK7 ATF3 HTR1A SLC2A1 TNFSF13B TLE3 FPR1 LYN NOTCH3 CNTN1 SRC PRKCB CALCOCO2 RAB3C PALM CALML5 SPTBN2 APC NTF3 XIAP BCL10 NRM PACSIN1 IDE SRI ADAMTS16 GZMB TRAF1 CNR1 INPP5D C9orf72 SIGLEC8 AGER CD3G BMI1 PPM1L TNC XAB2 PGAM1 EZH1 SUMO1 ARSA USP30 CD72 KDM1B LOX TNFSF12 CD40 GPR84 NCAM1 NSF MTA2 CHAT TSPO ANGPT2 PLXNC1 MMP24 MFGE8 SART1 CAMK2B GBP2 GNPTG POLR2B HTT GPD1L ATP6V1D PTGER3 AP2B1 IL1RAP PPP3CC KIF3A ADCY9 SFTPD LYPLA1 SYK MAP3K14 SMC1A COL4A1 ATG5 CD8B LSM7 TNFRSF1A LAMP2 UTY TBC1D4 TNFRSF13C EMP1 HTRA2 THY1 ATCAY TTR HDC CDKN1A ITPR1 CD163 SHANK3 EPSTI1 P2RX4 MSN KAT2B ATP6V1A IL10RA IL1R1 RAD1 GRM3 RHOA CCNI RPS21 MYH10 SERPINF1 HAT1 IRAK2 PPP3CB RAPGEF2 SERPINE1 GAD2 RELN NPAS4 PLD2 CDK2 PRL RASGRP1 MBP S1PR3 KDM5C PPP3R2 PLA2G6 CCL7 DUOXA1 CDC40 SESN1 PLCB2 BRD4 GSN CREM ADCY8 GADD45G PRKAR2B CSF2RB PLA2G5

Column: jci-133-164919-s064.xlsx-A_hTH_DEGs-Unnamed_1
Genes (804): RICTOR ETS1 FTH1 CBLN2 PRICKLE1 RPL27A RBFOX1 SORBS2 HNRNPA2B1 SENP5 PPP1R9A CTTNBP2 PRKCA TMEM179 GRID2 SAMD4A ATP5MC2 GBF1 MKNK1 RPL3 EPN2 MAST4 RPL13A RPS20 KCNH8 ST13 C3 NUBPL CABLES1 SPP1 NTNG1 PTOV1 ADAMTS17 GSAP TTC21B DOCK1 CHSY3 TSPAN5 AMD1 P4HA1 LRMDA SNX29 ABCC9 PPIP5K1 NIPSNAP2 ADGRL3 ZNF248 ST6GAL1 MACROD2 GNAQ CACNA1C DOCK4 MSMO1 PTH1R APOE ABLIM2 RPL18 ERC1 TPK1 UBA52 MAPRE3 TACC1 PLXNA2 LSAMP SRCIN1 PCDH11X CACNA2D1 RPS5 KIAA1958 TMEM59L ARHGAP12 SLC2A1 HSPA8 ERBIN APP IQCK RPS23 RPS19 RSRP1 AHCYL1 DNAJA1 CAMK2D DAP3 AGPAT4 VPS53 TSEN2 PAPOLA RBFOX2 PSMD11 RGCC RPRD2 RPL10A DENND3 SORCS3 MROH1 MOG CDHR3 NCOA1 LDB3 GJA1 ST6GALNAC3 RAD51B NPL IL1RAPL1 DNAJC5 RPL35A MEF2A ROBO2 CACHD1 ADAMTSL3 ITFG1 NR3C2 TOMM7 ID3 PSAT1 GALNT15 GRIN2A PDE7B NDRG4 GALNT17 RPL23A BMP2K CACNB2 FAM13C ADAM23 SLC22A15 CFLAR SMARCA2 NRXN1 NMD3 TRIM9 CDC42BPA SLIT3 CIRBP XKR6 ANKS1B COL4A5 SLC6A15 PSAP UQCRQ SHISA6 GLDN VWF UBC SLC38A1 RPS15 MAP3K5 PRR16 RPS18 PDE8A SOS1 SEMA3B SLC5A8 RPL29 GPC6 DLG2 AVL9 RHOJ ITGA6 PCBP3 LINGO1 OOEP GABRB1 PRKAA1 SH3RF1 SLC26A2 ANK3 CAMTA1 SLC8A1 SP100 RBM25 AKAP19 SUCLG2 FGD4 COXFA4 TMTC2 NAV2 DSCAML1 PTK2 RFX2 ARID2 EEF1A1 FBXW7 RFTN2 RPS13 ELAVL3 COL11A1 NXPH1 HSP90AB1 SHISA9 RPL8 HSPD1 PRKCE PLLP CXXC4 FRMD4A KCNIP4 METTL6 UNC80 PID1 DLC1 MGAT5 RPS14 ALPK1 CA2 GGT5 NECAB1 RUNX1 ACSS3 DOCK3 SH3GL2 LCOR CLIP2 IL1RAP FXR1 INSIG1 STXBP5 CECR2 USP32 DDR2 PKP4 LGR4 RPS24 RPL36 VPS13D NEK10 RPL30 LGALS1 OGA EFEMP1 CST3 RPL41 LRRK2 CADPS POU2F2 DNM3 EDN1 TXNRD1 MAPK1IP1L XPO1 HES4 GABBR1 SIK2 GPM6B NEBL CEBPB COX5B GSK3B CPVL PTPRN2 MYRIP MYO1D RPS2 DCLK1 ERG GKAP1 PCDH7 FLRT2 SCFD2 COL4A4 AACS TRPC4 FGFR3 COX4I1 ZNRF3 HS3ST5 AMOTL1 COL26A1 RPL35 WDR7 OPHN1 NUPR1 EML4 FBXW11 RPL7A ATP10B PLPPR4 FRMD5 CRYAB NOS1AP PLEKHH1 ELL2 CLDN5 ADAM22 RPL10 ANLN FAT3 TMSB4X ELOVL7 APOLD1 NRG3 ST8SIA4 FAR1 CREB5 HSPB1 MEGF9 TNR SH3GL3 KCNIP1 SEMA4D LAMA2 ZFPM2 NXN SBF2 CHORDC1 UNC5C CALN1 TIAM1 CARMIL1 RPS11 BCL6 EIF1 SLC30A10 GOLGA8A RAB7A GMCL1 ZNF518A RPL27 RPL38 CCSER1 HS6ST3 VPS13B ATP5ME POGZ LRIG1 ACSBG1 SNAP25 CCND3 LMNA TMEM132B TMEM132D S100B FNBP1 RPL32 SLC26A3 WSB1 TOX SPON1 MARCHF1 MT2A ICA1 FHOD3 RPL37A PDE5A PLSCR1 WDPCP MT3 DYNLL1 ARHGAP32 RPS25 PHF11 MAP7 PDE3A STMN1 EGFL7 ENTREP1 MIPEP PITPNC1 ASIC2 ENOX1 SREBF2 NTM FKBP4 HMGB1 FOXO3 RPL13 CACNA1D BIRC6 ABLIM1 EXOC2 NEGR1 HMGCR HACL1 KANSL1L SELENOP HIBCH CLK1 C10orf90 TCF7L2 RABEP1 PPM1B COL21A1 NEO1 ARID5B AHI1 GPI RPS29 WDR17 PIK3R4 AUTS2 MARK4 AKAP6 POLR2F ITPR2 RPS17 HERC1 ZNF708 AGAP1 SRRM3 IRAG1 NOL10 C2CD5 CARNS1 RPLP2 NFIA SGK1 NLGN1 SYT1 PTMA HSD17B14 KTN1 ANK2 LDHB ADIPOR2 PIK3CB GALNT13 RPL6 RPL34 FTL KATNIP RYBP TBC1D4 KIF13A RPS28 FNDC3B RGS7 HSP90B1 PSMC2 LRP1B ZNF280D ASPH PRODH ST18 BABAM2 PPP2R2B RPS3A CSGALNACT1 RGS16 ARPP21 SLC4A4 GPHN PTPRD RPS15A TENM2 SCD SLC5A11 SLC1A3 ABCA10 PDE10A NPAS3 SLC35F1 PDIA3 CHST11 SLC12A5 SIPA1L1 RPS16 TMEM168 XYLT1 DTNA DPH6 STARD13 ARID1B NCK2 GRID1 HMGCS1 DPY19L3 HSPH1 SYP NTRK3 HHIP ERC2 MEGF11 UHRF2 ATRNL1 QTMAN GRIN1 ATP2C1 NAALADL2 SGCD CDC14B FAM135A RPL11 RBMS3 FLT1 PARP14 CDH5 GNAZ LCLAT1 BCAS1 MTUS1 FRMD4B RPL31 CHN1 ATP6V0A1 PRKACB EML6 KLHL24 LAPTM5 TMEM144 NTRK2 IDI1 SEC14L1 FGFR2 SEZ6 CLEC16A SERPINI2 RPL19 KAT6B STK3 SHANK2 HECW1 ZEB2 ERMN NELL2 RPS9 GRK3 SLC25A26 ASAP1 MAML2 HSP90AA1 PHLDB1 B3GAT2 CCDC3 ANO4 DTNB SLC9A9 FBXO22 ELF2 PITPNM2 SULT1A1 PLCL2 DSTN PRKG1 TRPC1 MPDZ CDK17 SORT1 HLA-E SLC47A1 RPS8 AP3B1 SARAF OSBPL1A CCNY EPB42 QKI EIF4G2 PDE4B ELAPOR2 SLCO3A1 KHDRBS3 PDE4DIP FDPS TRPC4AP SYNJ2 SPRED1 SLC22A17 SEZ6L INVS BMPR1B CDH13 HSPA1B SPTBN1 KCNMA1 TMEM163 SLC6A1 GNA14 ADK GPC5 SHOC2 FBXL17 AFF3 DST FOXP1 PPFIA2 MACF1 NRXN3 TTC7B PPP1R12B RAPGEFL1 COBL CACNB4 ATP5IF1 QDPR RPS27A JAZF1 KAT2B CTNND2 UBB IFRD1 NFIB GFAP RPLP1 SEMA6A RAB11FIP3 RBPJ ZFP36L1 SIK3 PDZRN4 RPL24 ARHGAP10 NUP214 TTC28 BIN1 EPB41L2 LHFPL3 ZCCHC24 RPS6 SERF2 MLIP CENATAC NLK ZRANB2 THSD4 CLU CA10 GBE1 PSD3 MAGI2 RNF38 ALDH1L1 PNISR HNRNPH1 BRWD1 XAF1 ACSS1 CMTM8 CPEB4 KLHL32 JARID2 COBLL1 ATP8A1 DNAJC6 HECW2 CHCHD3 PADI2 ZBTB20 TPT1 COMMD10 MEIS2 SAMD12 PSEN1 AGPAT5 CRY2 SH3RF3 ZNF536 COX7C SCD5 BDH1 DYNC2I1 SPARC TSHZ2 MYT1 SPATA6 MOSMO HSPA1A RPL18A MIDN ITGA1 ANAPC16 NAV3 CSMD3 ZSWIM6 RASGRF2 HCK SDK1 RPL14 GSTP1 DPYD SRP14 RPS12 TRIO GLI3 LMBR1 FGF14 DENND1A PLEKHA7 S100A6 GRIA2 LRRC4C ARHGAP26 TLE4 MMD2 DOCK10 KCNQ3 TBC1D22A GRM3 RPL37 PLCB1 RHOBTB3 ABHD2 DNAJB1 RTF1 TJP1 PCSK6 SEMA5A ENTREP2 PTPRG PTGES3 FAU SLC1A2 EPAS1 MPPED2 MACROH2A1 B2M OPCML ATP5F1E SHTN1 SERPINI1 PDK3 RNF152 SPOCK1 PRDX5 MCC IKZF1 OLIG1 KAZN PHACTR1 TMEM165 PDE1C OMG ARHGAP24 PCED1B OPALIN APOD SLC7A5 SLC7A11 ARL13B CTNNA3 SGIP1 FARP1 RANGAP1 FHIT GALNT18 YWHAG RPL5 PLEKHG1 PAG1 LPGAT1 DMTF1 OST4 RGL1 SELENOW ZFYVE16 RCAN2 PCLO RPL15 PTPRT STIP1 NOVA1 GPRC5B RPS3 AGBL4 PPARD PDE8B RPS4X ATR SLCO2B1 FMNL2 CNTN3 SRSF4 BCAN SOD1 WDR82 ZDHHC14 RAPGEF4 ITGB8 COL4A3 PRDX1 TMEM178B RIN2 RPS7 DOCK6 EHBP1 ADGRG1 NPAS2 DNAAF9 PDE4D HSPB8 NCAN ABI1 NALF1 RPS6KA2 SLC38A2 JMJD1C AK5 EIF4A2 FUT8 BTBD9 CLSTN1 GDAP1 SERPINE2 AEBP2 TJP2 RAB22A LDLRAD4 CADM2 TMEM132C RNF150 COL5A3 BACH1 TMEFF2 MTERF1 EDIL3

Column: jci-133-164919-s064.xlsx-A_hTH_DEGs-Unnamed_2
Genes (812): RABEP1 SLC5A11 PITPNM2 DYNLL1 CCSER1 SHISA6 RPS8 MIPEP DYNC2I1 RPL10A EPB41L2 ADIPOR2 MAP7 UNC80 CACHD1 OMG MYT1 PHACTR1 HSPD1 S100A6 NCAN PLSCR1 SLC22A17 SRP14 PHLDB1 COMMD10 RFTN2 FAM135A PTK2 AACS EDN1 EEF1A1 FAM13C HNRNPA2B1 HNRNPH1 LRRK2 PLEKHA7 AHCYL1 RPS25 GRIN1 DOCK1 ACSS1 ZNF280D POGZ COX4I1 STK3 PIK3CB NOS1AP LDB3 LMNA SPATA6 LCLAT1 DPH6 PNISR PALM2AKAP2 NAV3 FLRT2 HECW1 CDHR3 LDLRAD4 RPS11 ITGA1 SCD FGFR3 RHOJ RPL18A FBXO22 SERF2 DSTN RPL13A DOCK4 RPS5 RPS15A ARID2 ANK3 IL1RAPL1 SLC1A2 LRIG1 NCK2 DSCAML1 FAU PRICKLE1 SPARC RPL35 XKR6 SH3RF1 RPS29 PSAP RGL1 RPS12 FNDC3B JMJD1C CDH5 SNAP25 GDAP1 JARID2 DNAJB1 GNAQ RPL38 PDK3 SERPINI1 WSB1 ANO4 PDE7B UBB PARP14 NCOA1 RPS28 BACH1 RSRP1 QDPR CMTM8 AKAP19 NXN RPL15 CIRBP ABCA10 NFIB MAPK1IP1L RPS3A PRKACB COBL PLPPR4 SERPINI2 XYLT1 HSP90AA1 PSEN1 PPIP5K1 BCL6 RPL41 MSMO1 NR3C2 MPDZ CACNA1D TTC7B UBC SH3GL2 MACROD2 CFLAR C10orf90 PDE8A CLK1 RPL27A SMARCA2 AGAP1 OGA PHF11 ROBO2 SLCO3A1 PPP1R12B AFF3 ABLIM1 RPS17 GABRB1 PAG1 RPL11 SEMA5A TMEM132B SEC14L1 PLEKHG1 IQCK TMEFF2 TTC21B BCAN PADI2 RPS23 AP3B1 TRPC4AP SIK3 CST3 ICA1 SLC6A1 NTM RBFOX1 CHN1 INVS SORBS2 MT-CO2 HLA-E KIAA1958 FAR1 ST13 SPOCK1 ATP5MC2 CXXC4 KAZN PSMC2 CBLN2 CTTNBP2 SH3GL3 TMEM132C RPRD2 MEF2A GPC5 LGALS1 TNR PDE5A ANAPC16 CAMK2D ZFPM2 PRDX5 RAPGEF4 WDPCP SIK2 GPR75-ASB3 RGS16 GABBR1 XAF1 SLC35F1 OPHN1 OSBPL1A ARID5B RPL19 MT-ND3 MTERF1 SP100 ARHGAP32 TSEN2 DCLK1 TMEM179 ZEB2 AMOTL1 PDE1C SARAF CACNB4 NOL10 RPS13 GKAP1 RPL5 PCDH11X MACROH2A1 CACNB2 CA2 SENP5 ITFG1 NTRK3 SCFD2 MT-ND2 DNAJA1 KLHL24 BMPR1B BIN1 DOCK3 PLEKHH1 FHIT FHOD3 MTUS1 SYP TMEM144 NPL TRIO EML6 HMGCR FGD4 NUP214 SLC38A1 HES4 IRAG1 DNM3 POLR2F CARMIL1 MMD2 TPK1 ELAVL3 PSMD11 COL4A5 TPT1 SPP1 HSP90B1 HSPB1 SLC30A10 HSPA1A STIP1 ARHGAP10 GJA1 AVL9 ERBIN KCNIP1 GRIN2A RBPJ FGF14 COL11A1 CNTN3 TSHZ2 TMEM165 EHBP1 CACNA2D1 TOMM7 LAPTM5 GFAP PDE4B RICTOR PAPOLA BMP2K PLCB1 SOS1 SCD5 KCNH8 NEO1 ST6GAL1 PTOV1 PLLP PTPRT KATNIP ATP5F1E WDR17 PLXNA2 MT-ND4L RPL35A MROH1 AEBP2 CARNS1 SEMA6A STXBP5 FDPS RPL18 DPY19L3 ST18 ACSBG1 ATP5ME DTNB SH3RF3 CRY2 C3 SERPINE2 NTNG1 DOCK6 LINGO1 SPON1 PRDX1 PSD3 RAB11FIP3 CPEB4 PCED1B CPVL RPL27 LDHB SHTN1 NEGR1 SLC47A1 MARCHF1 RPLP1 HSD17B14 SLCO2B1 UHRF2 FOXP1 AGBL4 ASAP1 RPL14 MPPED2 HECW2 RPL13 RPS20 PRKG1 CA10 DMTF1 RPL30 ITPR2 RCAN2 RPL37A ANK2 HS3ST5 RPL32 PKP4 KHDRBS3 CADPS COL26A1 NFIA COL5A3 FBXW11 POU2F2 MEIS2 MLIP RPL34 KANSL1L RTF1 PRKAA1 NTRK2 RPS19 ZFYVE16 CENATAC CDK17 ARHGAP12 ZNRF3 EML4 KCNQ3 HS6ST3 ELOVL7 PPP2R2B COX5B ATP8A1 SDK1 RNF38 CLEC16A ASPH TRPC4 GPHN EIF1 GALNT17 FXR1 PRKCA PDE10A COL4A4 RPLP2 NELL2 RPS9 NLGN1 RPL6 NALF1 ADGRG1 RPS14 RPS15 LPGAT1 SHISA9 S100B FTH1 GLDN PDZRN4 ARHGAP24 TCF7L2 ERC1 HSPA1B GRID2 RPL24 ACSS3 SLC9A9 NRXN3 SELENOW DENND3 DDR2 NRXN1 PDE4D FLT1 IKZF1 INSIG1 APOLD1 NAALADL2 ERG CLU RPL7A BDH1 MACF1 ALPK1 PDE3A EPB42 PTMA SLIT3 SLC2A1 FBXL17 COBLL1 LRMDA JAZF1 UBA52 NRG3 CLSTN1 ZNF708 P4HA1 SPRED1 TMEM59L CCNY KAT6B ZSWIM6 SLC26A2 SYNJ2 CAMTA1 ADAM22 SLC8A1 PPP1R9A YWHAG CREB5 LRP1B CACNA1C CHCHD3 RAD51B SPTBN1 EPN2 NUBPL SYT1 OOEP KAT2B SLC25A26 SIPA1L1 MKNK1 VPS13B GBE1 SREBF2 RIN2 SOD1 ENTREP2 EIF4A2 MGAT5 PRR16 DNAJC5 MEGF11 IFRD1 MAPRE3 RAPGEFL1 PDE4DIP SGIP1 CSGALNACT1 WDR7 MAGI2 CEBPB PTPRG STARD13 GLI3 SLC7A5 RAB22A ATP2C1 RBM25 CDH13 TJP2 ST6GALNAC3 SHANK2 ABCC9 MAML2 RANGAP1 FGFR2 RPS2 MYO1D HSP90AB1 CCDC3 FOXO3 CTNND2 VPS13D USP32 CDC42BPA CADM2 AHI1 AGPAT4 ENOX1 PTPRD APP EIF4G2 CHN2 RPS3 PRODH PITPNC1 COX7C LHFPL3 ITGA6 B3GAT2 PCSK6 VWF COXFA4 ERC2 TMSB4X RPL37 TSPAN5 ARID1B ADAMTSL3 CRYAB C2CD5 ALDH1L1 RUNX1 RPS4X DLG2 ZNF518A ABLIM2 FNBP1 NECAB1 ADGRL3 GPC6 LRRC4C TMTC2 TIAM1 TMEM163 RBMS3 BTBD9 MAST4 LMBR1 PTGES3 TACC1 B2M FARP1 RPS18 MEGF9 MOSMO SELENOP SRSF4 CHSY3 RPL23A DNAJC6 NUPR1 RPL3 RNF152 ZNF536 TXNRD1 PTH1R SEMA3B CHORDC1 RYBP NLK NAV2 COL21A1 OST4 BCAS1 ZNF248 ZRANB2 GRM3 QKI LGR4 PCBP3 BRWD1 HSPB8 GALNT18 RPS7 CCND3 RPS16 STMN1 ANKS1B ST8SIA4 HCK SAMD12 ID3 SLC5A8 SLC26A3 ADK COL4A3 NEK10 MIDN MOG RAB7A RPL8 ZDHHC14 SEZ6 GPM6B TJP1 SORT1 TMEM168 SRCIN1 NXPH1 UQCRQ CTNNA3 IL1RAP HSPA8 SLC4A4 PSAT1 PRKCE PPM1B AMD1 NDRG4 MAP3K5 GRID1 GRIA2 NMD3 SUCLG2 MARK4 EGFL7 FAT3 SEZ6L FTL SLC7A11 FRMD4B ZCCHC24 MT3 ANLN ERMN SEMA4D PPFIA2 SGCD SLC22A15 DPYD KTN1 GALNT15 CLDN5 GNA14 RPS24 ITGB8 HHIP AKAP6 TRIM9 MYRIP TENM2 GALNT13 GNAZ TTC28 GSK3B SNX29 HSPH1 DST LAMA2 AGPAT5 ATRNL1 SAMD4A SLC1A3 PPARD AUTS2 RPL31 NOVA1 ABI1 ETS1 FKBP4 GSTP1 ATP10B HERC1 PID1 LSAMP SRRM3 OLIG1 CALN1 THSD4 BABAM2 PDE8B RPL29 NPAS2 SBF2 AK5 RGCC RHOBTB3 RGS7 TOX HACL1 TMEM132D HMGCS1 ARL13B DENND1A NPAS3 VPS53 ARHGAP26 PDIA3 FRMD4A OPCML CDC14B GPI ARPP21 KCNMA1 SGK1 RASGRF2 TBC1D22A OPALIN RPS27A RNF150 NEBL DOCK10 NIPSNAP2 ELAPOR2 EPAS1 ZBTB20 RPL10 CHST11 PIK3R4 ATP5IF1 RPL36 GOLGA8A TMEM178B MCC RPS6KA2 EFEMP1 LCOR GBF1 FRMD5 ATP6V0A1 ENTREP1 CABLES1 CLIP2 GSAP WDR82 XPO1 SLC6A15 ELF2 FMNL2 SLC38A2 CECR2 QTMAN KLHL32 SORCS3 EDIL3 PCDH7 APOD HMGB1 ADAMTS17 UNC5C TRPC1 GGT5 FBXW7 RFX2 KIF13A APOE DNAAF9 RBFOX2 BIRC6 CSMD3 PLCL2 IDI1 FUT8 METTL6 TBC1D4 DAP3 MT-ND5 PCLO KCNIP4 EXOC2 GPRC5B ABHD2 GMCL1 TLE4 PTPRN2 ASIC2 DLC1 HIBCH MT2A ATR SHOC2 ELL2 ADAM23 SULT1A1 ZFP36L1 SLC12A5 GRK3 RPS6 DTNA

Column: jci-133-164919-s064.xlsx-B_hFCX_DEGs-Unnamed_1
Genes (1482): NPLOC4 GLDN BCL2L1 MCPH1 ZBTB11 GNB1 CACHD1 ATG7 DST GNG7 PPP2R2C SLC17A7 VIRMA CADPS2 HS3ST2 LAMP1 MYO1D CA2 PDXK KPNA1 WDPCP MTPN FAM184A CLIP3 SDK1 PER2 CYRIA PON2 EIF5 RPS11 THSD7A HIVEP3 LDLRAD4 ERBIN PLP1 SV2A YWHAZ PKM CXCL14 CPE CYTH3 RAB6B JPH4 GABARAPL1 LRRC3B MAPKBP1 TAGLN3 AK4 ATP1B1 PAQR3 NSF GMPR KANSL1L BCOR TIMM8B TENM4 SLC26A3 NHSL1 TRA2B ENO2 DCC IFIT3 TSPAN5 LDLRAD3 DMD GPR158 IER5 PRKCB CCDC85B ATP6V1E1 TENM3 GPATCH8 TSHZ3 ZEB1 HDAC9 CADM3 ZYG11B RIPK1 FAM135B PSIP1 PACRG ZEB2 CELF4 ARHGDIA NDUFAB1 SPRED1 HEPN1 ZNF264 SPRYD3 RNF34 GABRA1 SAMD12 CCDC184 CDH12 CHI3L1 AQP4 ALDH1A2 DOCK3 ZBTB38 PDE8A DPYD CTNNAL1 SUMO3 GJA1 UQCRB HTR2A SBNO1 PPP1R16B CARNS1 RBFOX3 SYF2 USP54 KCNQ3 MAST1 PTMA SRM GALNT7 DDR1 MROH1 KIAA1958 GRM8 PRKCG RANBP9 PICALM SECISBP2 ATP1A3 KCNK1 SNED1 TUSC3 INA HIBCH KIDINS220 SEZ6 DACT3 CMIP FGF2 ARL6IP5 AGO4 SHPRH CHGB PAIP1 MRTFA PTK2B ASAH1 PLXNA2 OSBPL3 SIN3B TNRC6A NRG1 LINGO1 INTU GHR MRPL45 FEM1B COL26A1 TPD52L2 TLE5 COX7A1 TOX2 P2RY14 GPD2 ABLIM1 ATP2B2 TTC19 DYNLL2 TMEM132B RPS6KA2 ZNF536 DUSP8 RALYL MIGA2 ABTB1 RSRP1 RHBDD2 CREB5 APLP1 MAML2 SERF2 GRIP1 JAZF1 CALM3 ZDHHC20 CYRIB MEF2C FAM168B SORCS3 MKNK1 USP39 HPS4 DENND1A ARPP19 TAC3 FNDC3A NCALD PTPRZ1 HSP90AB1 WDR1 ADCY1 WDR82 KALRN FAM110B LRSAM1 COX6C COXFA4 RALGAPA2 PLEKHO1 MTCH1 PRDX6 RPLP2 ALDOA TMEM268 SNTG1 PGAM1 ARHGEF28 SCN3B CCNH KHDRBS3 NDRG4 NCOR1 RORB KIAA0930 MRAS EPS8 CTSB GRIK1 SEPTIN9 ZBTB20 MPP7 SYNGR3 DENND4C SRCIN1 THY1 KCNJ10 NPAS3 PTCHD4 TUBB2B SLC25A4 FMN1 OSBPL1A TMSB10 CALM1 TMEM108 PLEKHA7 IL1RAP FN1 MRPL34 FAM13A LHX2 COL5A2 GGA1 HS3ST5 NFASC SCMH1 PCSK1 TMEM196 YARS1 ZBTB18 NTAN1 SST NVL RASGEF1B TMEM68 GJB6 JUN PREPL PTPN5 EHBP1 MAPK4 KIF13A CCDC136 MSI2 EPHA6 BRINP2 GRIA4 TPI1 FRAS1 PAK1 TARBP1 SMG6 SCG3 FBXL5 P2RX7 MED13 DNAJC1 GPM6B C1orf21 GALNT16 CREBRF RPS25 SEZ6L PRKG1 TNIK SEMA4D HSD17B12 NDRG3 OLFM2 EVA1C ST3GAL2 CDC37L1 RGCC IQSEC3 PAQR8 RGS7 POLR1D CPNE8 SULT4A1 ARHGAP24 AMER2 IPPK HBS1L TPPP ATP2A2 DNAJA3 WASF1 CSRP1 ZNF706 CHRM3 PARP1 TIMP3 CHKA RFK NEDD4L GPATCH2L KCNAB1 SPDYE2 NOS1AP L1CAM ATP5MC1 NRXN2 DNAJB2 FAM107A PRICKLE2 PRUNE2 NIPSNAP2 UQCRHL WBP2 ZNF675 GAS7 CCDC30 SON TOMM20 ARHGEF25 CDK18 STAG1 VSNL1 LMNTD1 KLHL2 ELAVL3 GCFC2 PCDH8 SLC1A3 MAP4K5 SYNJ2 PLEKHB2 DNMBP VGLL4 PGAP1 RIC8B CXADR TTC39C ARPC1A ARHGEF17 ARHGEF12 ABI1 MPPED2 PPP2R2B USP53 BANF1 ZMYM4 CRY1 IRF2 NAV1 CTNNA3 ARL8A DDX46 AGAP2 RPL28 BTBD7 CCK WSB2 ATP2B1 APOD GRAMD1C TPP1 HIF3A RAB6A PREX2 SEMA3C SLC4A8 GRIN3A TNR SET RPL31 RAPH1 LRP12 TOM1L1 EGFR TMEM232 FAIM2 UBC UBE2M BEX1 RAB11FIP3 SYT1 ATP8B1 PRMT8 CBX6 LGALS1 PREP ACSL3 MT2A CUL4A FIGN SNCG DCLK1 RABAC1 UGGT1 RCAN1 CPLX1 MT1E EPB41L2 PPIA RNF187 FTH1 PLCE1 FBXO42 ITPK1 SPIN1 KCNIP1 SLC22A17 MAPK8IP3 PLD3 RNF175 CEP128 NEDD4 LUZP2 GLUL NRP1 BRINP3 GPRC5B STAT4 ROBO2 UROD ADGRL3 ANO4 SNAP25 NWD1 GAP43 PRDX1 PEBP1 FMNL2 RNF150 TRIM44 FGF14 TNFSF13B PPP3CA KCNMA1 NRCAM TEAD1 EPB41L3 MSRA RGS4 HSPH1 ANKS1B SLC6A1 ZBTB16 UQCR10 TAFA2 PRRT1 DENND4A SLC44A5 SATB2 HTR4 EXOC7 MDH1 DMTN BRINP1 MLIP MICAL2 PDZD2 N4BP2L2 SNU13 SCFD1 PITRM1 DNAJC9 CWC15 RGS6 MTUS2 ARHGAP35 TUBGCP4 UNC13A TBCK RFTN1 ABCB1 LAGE3 AK5 SH3BGRL2 PTPRE AKAP9 NOL4 KATNIP CADM1 MAP3K2 PEAK1 SPTBN4 BEX3 OPCML ATP8B4 RGS12 ZBTB4 KIF26B DOK5 MORF4L1 MAMLD1 TNRC6C MARK2 KIAA1217 TUBB DDX17 PCP4 KCNH8 BCAT1 ELOC PRNP PDE4D EDIL3 RPL5 DNAJA1 PDE1C PDE4DIP RAMP1 BLCAP ANLN CCT8 INPP5F PLEKHH1 SSR1 RPL14 GNAQ PRKD3 PGM2L1 SCN1B AUTS2 PSMB1 PPP1R12B XYLT1 RCAN2 DTD1 HSPA2 FRS2 ACTR3B RPS3 CEND1 KCND2 SNTB2 LHFPL3 ELAVL4 BRAF ELAPOR1 CDH11 SH3RF3 JADE2 ATP5F1A CELF3 VSTM2L LDHA ME1 ABCA5 GLT1D1 UBB JPH3 LPP GSTA4 RNF213 KCTD16 AGPAT3 SPOCK2 ELMO1 LAMA2 GRIK2 SLC38A11 TMEM126B GPR107 H1-10 NLK DPM1 NKAIN2 CAMK2B TNPO2 HACD2 CREM CHD5 SQSTM1 SYT17 CLDND1 LYNX1 CLTC ZNF207 SERINC5 SERPINI1 SPRED2 SLC2A3 NMNAT2 KLC1 TRPM3 LMO3 PJA2 MON2 CHD6 TTC3 CEMIP HS6ST1 SLC18B1 WIF1 MLLT3 SH3BP5 SLC6A7 CEP85L NIPAL2 GRM5 NAA35 GNG3 TMEM178A RPL37A TET3 DAPK2 MLC1 RUNX1T1 PTPRO MICAL3 DAGLA FTL PNMA2 NPTX1 WSB1 EEF1A1 NR2F1 ENDOV RPL24 C10orf90 BAALC TMBIM6 MAST4 CIRBP EXT1 MNAT1 DDIT4 NDUFS5 SEZ6L2 ZNF83 CAMK4 RNF220 ADAMTS19 PARP6 TIAM1 ACTB GATAD2B EDEM3 MVB12B ADAMTS16 SNX27 TESPA1 EPN2 FAM222B REEP5 SECISBP2L SLC39A11 ERBB4 MAST3 PMVK NEFM PPM1K URI1 S100A6 DHRS7 SCFD2 ORMDL1 PHLDA3 EFHD2 FKBP2 PDGFRB MED27 SCN1A GPHN TJP1 CRH HLA-A ABCA3 MT1M ZNF133 JAM3 SEMA3B YPEL3 FBXO21 ZNF43 APC LSAMP SLC1A2 SYTL4 VPS13D HINT1 KCTD8 GOLGA8B TRAP1 NDC1 ATP10B SLC24A3 MAN1C1 PIK3C2A PAG1 MAP1A ATL1 ARHGEF11 CATSPER2 FSTL5 FOXN3 MGAT5 LRPAP1 HUNK MBP GNPDA1 R3HDM1 SRP14 SERAC1 SLC38A2 PDE2A SLC39A9 PSD3 DAPK1 ACAD9 BRI3BP NRIP3 AKAP12 PPP2R1A C1orf115 SEMA6A NDUFA1 QKI KMT2D KCNH7 BCAS1 RBFOX1 TMTC2 DEAF1 DGKG CA11 TMEM132D HP1BP3 SLC7A11 CHST1 ARPC2 UNC5C ATP5IF1 LGI1 VPS54 PHF11 SLC35F1 SH3YL1 GREM2 SIK3 RAB28 LARP1 TMEM167B FBXO44 ANKRD30B ST6GAL2 RNF19B TSPAN3 B2M GPX1 SELENOW MRPS34 MTO1 UST SV2B TTLL5 COX7C TASP1 CPQ NDRG1 ZDHHC2 TMEM165 CDH20 NDUFS3 SYNPO ARF1 RNF130 MGAT4C ZMYM5 SIRPA HSP90AA1 COX4I1 PLA2G4C USP22 CALY ESF1 NUP58 CNTNAP5 ELL2 SLIT3 ENOX1 APLP2 PDCD11 NPTN FKBP8 FRMD4B GARNL3 SEPTIN4 FNDC3B FXR2 VGF SASH1 DSCAML1 GLCE PID1 TBC1D19 DAZAP2 PDE4B MYO9B IFT25 HOMER1 NFIA UQCRC1 CARS1 CAMK2D NRN1 PDE1A GALNT2 PTPRG TMEFF2 UQCRQ LTBP1 ADGRB3 NUCLEOLIN SCN9A SCAPER GADD45G PCDH7 ITM2B HEPACAM CD59 GFRA2 CRLF3 ZNF91 CAMK2N1 COPS2 PABPN1 MTX2 FAM53C NCAM2 RAB18 TIMP2 NKTR KCNQ5 ST3GAL6 TAC1 FOXG1 RPRD1A SNRPD3 TMEM184B APC2 CAMK2A PALM SGCD PTGES3 DBF4B KLHL42 APBB1 KLF7 SLC30A10 MYT1L ASTN2 PPIL4 BAIAP2 UQCRH DIRAS2 SLC39A10 GRAMD2B TSPYL1 EPHB1 NACC1 RASGRF2 ATP1A1 MAOB IL1RAPL2 GNAS ZNF428 ASAP1 NDUFS2 NELL1 IGSF21 ZNF385B MT1G MLLT11 YWHAE XPO1 NEFL ADAM11 SGIP1 KCNB2 RPS4X LRRFIP1 NPEPPS DMXL1 GNAO1 STXBP1 HIPK2 YWHAG PPP1R9B BRK1 FBXO2 BASP1 TENM2 SLIT1 MLF1 WNK2 PHLDB1 TRIM9 CDC42EP3 EHMT1 GBA2 KHDRBS2 TMTC1 TRAK1 MACF1 RER1 PSMD7 ARHGAP21 SAMD4B BTAF1 MECP2 SRRM2 RGS2 MAPK8IP1 SH3GL3 KHDRBS1 PLCXD3 PNISR RBMS3 ZNF708 TSC22D1 RETREG1 RASGRF1 FNBP1 GLIS3 NAMPT SIPA1L2 ZBTB41 CRLS1 DNAJB6 PTPN1 MYO1E ADCY2 APBB2 PDE8B MAP7 TRPS1 PAPSS1 PTN CNOT1 NECTIN3 ODR4 GRID1 MEIS2 UCHL1 NUAK1 RPS19 CLIP2 ATP5PF CLCN4 EZH1 SPARCL1 ST8SIA5 ALCAM SPP1 CAPZB SLC12A5 SLC14A1 MEF2A ACVR1B TMEM130 ZSWIM6 SLIT2 HMGB1 DDX3X WDSUB1 LRMDA SLC39A12 KCNAB2 SMURF1 DPP6 ATP6V0B AP2A2 PGRMC1 BDNF MTURN NEO1 CAMK2G BPTF TRAPPC9 DOCK4 AP2S1 PNMA3 B3GAT2 KDM2B RPL38 RTN3 UPP2 CSRNP3 LY6H OSBP2 CYFIP2 UBL5 SCARB2 POGZ TMEM59L ELOVL2 NUCKS1 IBTK GSN MAP3K9 ARPP21 FAM193B CDYL PHF3 NIN RASD1 RLF OXR1 BNIP3 NCEH1 PLPP4 SORBS2 COMMD6 SRSF11 HAGH MFN2 ADARB2 OSBPL6 TMEM134 RDX TRPC5 CSNK1D PKIA MTCL1 TMSB4X BSG NETO2 MYBPC1 CDC5L TAB2 AAK1 RBFOX2 SEMA3A OPN3 SYN1 ZBTB7A GABRG3 RPLP1 PSME3 SLAIN1 VDAC3 TTBK2 NRXN1 ZNF703 TMEM47 NCDN SMAD3 NLRP1 ADGRL1 ARFGEF3 YWHAB SUSD6 PNKD SMS ARF5 MTSS2 ANKFN1 RB1CC1 SLC4A4 SCD5 SPTAN1 PCDH15 TUFM GPX4 PITPNC1 CCNY OAT ANKRD49 DKK3 CDC14B NPTX2 MTFR1 NSG2 ANKRD26 KLHL5 CHN1 ACVR1C EEF2 KIF3A DHX34 MCU NTM HNRNPDL QDPR STARD13 UBE2H DLC1 FOXP1 ARFGAP1 ITGB1BP1 OR2L13 SLC8B1 APP GABRG2 LSM6 SNRNP200 BCL2 TULP4 EMX2 ZNF383 RNF19A SLC23A2 GPC6 TMA7 DPY30 CACNB2 PGM3 SHISA9 AK1 TBC1D23 SCG2 PHACTR1 SERINC3 RYR2 MAP3K5 OLFM1 SEC14L5 MOXD1 EPM2AIP1 SMPD3 ADAM17 TAFA5 PCBP1 RNF40 ATP6V1B2 RNPC3 HOOK1 TLN2 RALBP1 NDUFA2 GRM1 ROBO1 STOX2 CDH7 ANKRD11 YY1AP1 ITGB8 LINGO2 RPL36 GPR155 TYW1 MAP1B VAMP1 HNRNPLL RPH3A UBE2O NUMA1 SYP BLOC1S2 SGCZ ACO2 FZD3 SUN2 STMN1 ACOT7 LAPTM4A TMEM132A TET2 MYO1B SCG5 MTMR12 PSME4 PRKAR2B ANK2 RBM25 PHF8 CFL1 GDI1 THADA TCF7L2 ATP5F1B SMIM10L2B MCHR2 UBE2K TOMM22 PHLDB2 GNAL SPATS2L JARID2 CREG2 PKP4 GALNT13 MAML3 KIF1A CLTB GABRA5 NACA CNGB1 ADCY8 EID1 SLCO3A1 PCSK5 GABRA2 MYOM2 PLXNA4 AKAP6 IGIP ZFYVE16 PAMR1 FKBP5 GALNTL6 MYO16 FSTL4 LSM14B RPL27A GAPDH ART3 KCNJ6 DNAH6 DYNLL1 LRFN5 SPOCK3 NISCH DYNC1I2 NECAB1 CNTNAP4 PLPPR4 SAT1 UBE2D1 RFX3 GPD1L TLE4 YWHAH GRAMD1B PCGF5 SCP2 ITM2C BMERB1 JMJD1C COL21A1 SEC23A PRR7 SELENOP PSAP PTK2 OSBPL9 REV3L MGST3 ZFYVE21 CLU CADPS TMEM245 TRMT9B LHX6 MYL6 ESRRG UBASH3B DNAJB1 AARS1 SNCB BEX2 TMX4 INO80D MARCKSL1 PARP8 MAP2 FNIP2 CAMKV DPP10 PLD5 SLC44A1 AHI1 MOG EAF1 GPC5 PLAT DENND2A MFSD6 ATAD3B FBXW7 FBXL7 ACTN1 EIF4A2 CSTF3 LAMP2 HNRNPH1 KIAA0232 CLEC16A RPL15 HNRNPK ARHGEF4 SNX29 NRXN3 ALK MAN1A1 LRRC27 CAMTA1 TECPR2 COMMD7 WLS NAPB MBOAT2 SGSM1 ENO1 GTF3C1 ARHGDIG WRN PDZD4 GABRA4 HDAC8 LRRK1 TYW1B PHC1 ZNF710 HS6ST3 NAPEPLD SLCO1C1 PLXNB1 GRM3 CPM RGS7BP SEPTIN3 WWOX PPP1R1B PLCB1 RPS16 NBR1 MAN1A2 NDRG2 CNTN3 EFHD1 ANKS1A CSNK1E LDB2 PDE5A SORCS1 LDB3 NFIB COG5 COL25A1 PDE10A PCM1 CALN1 RTN1 AASDH RTN4 PLXDC2 NOL4L BIN1 KTN1 CELF5 PNMA8A PHACTR3 SEC22C SYNGR1 ADNP MMD2 SSU72 CDK17 TMEM164 PRRT3 PEA15 CLTA PIP4K2B SLC17A6 B4GALT2 PLEKHA3 NRGN JUND CCDC88A FLRT3 ZNF652 UVRAG CNKSR2 ICA1 ZER1 H2AZ2 AGAP1 ARL4C IDS RPL6 RAPGEF5 RPL3 ZHX2 GRIN2A CACNG3 ITGAX BACH2 SPEN SH3KBP1 COBL SYT11 POLDIP2 GALNT18 FAM193A PHTF2 USP11 GRIN1 HERPUD2 GABARAPL2 TOX GOT1 MACROD2 MID1IP1 BEX4 TNRC6B TAF1 IFI27 LRRC8B SPECC1 CDC42SE2 NCS1 CCNI L2HGDH EPB41L4A MIB1 GRIA2 STMN2 PTEN SLC6A11 RAB3A HMCN2 ATP6V1F DNM3 CYP46A1 ASIC2 SCRN1 REPS1 SMURF2 LONRF1 LDHB PANK2 SYNPR PPARGC1B FEZ1 ATXN7L3 PPARGC1A MAPK3 PRKCA CDK5R1 CCND2 AGAP3 ARGLU1 LIFR EGR1 OSBPL11 CALD1 KCNIP4 SEC62 ADAMTS2 EGR3 PCSK6 HLF LY6E DDX24 DDX25 WWC2 MAP2K7 ERCC6L2 PRICKLE1 KLHDC3 FGF13 SNAP91 PATJ ZDHHC14 NDFIP1 LGR4 NALF1 MAP1LC3B GLYR1 PCSK1N
